Paper: PMC9385340
Source: Rummagene, which extracts columns of genes from supplementary tables. Genes are given as human symbols even where the study used another organism, and not in the table's order.

Column: BCA2022-9150205.nxml--Formulation_code
Caption: efficiency for the experimental trials carried out using 3-level factorial design are shown in **Table 2**  DOE batches with results of particle size (nm), entrapment efficiency (%), and polydispersity indexF1F2F3F4F5F6F7F8F9
Genes (7): ATP5PF F2 F3 F5 F7 F8 F9
